Paper: PMC11368650
Gene lists read by software from the paper's tables and supplementary files (Rummagene). Names were converted to human gene symbols, whatever the organism studied; row order is not kept.

Column: v1.xml-Table_2-Gasdermins_Human
Genes (6): PJVK GSDMD GSDME GSDMA GSDMB GSDMC
